Paper: PMC9046586
Gene lists read by software from the paper's tables and supplementary files (Rummagene). Names were converted to human gene symbols, whatever the organism studied; row order is not kept.

Column: fimmu-13-823910.nxml--Antibody
Caption: fluoride (PVDF) membranes (Millipore, Bedford) and then immunoblotted with the primary antibodies (Listed in **Table 2**)  Primary antibodies used for western blot and immunohistochemistrySVOPTNRVAMP5IGFBP2TAGLN2METTL7BVIM
Genes (7): TAGLN2, TMT1B, TNR, VIM, SVOP, IGFBP2, VAMP5
